Gene lists read by software from the paper's tables and supplementary files (Rummagene). Names were converted to human gene symbols, whatever the organism studied; row order is not kept.

Genes (1717): RSRC2, HSP90B1, MAD2L2, HMGN5, CLASP2, INSIG1, ZC3HAV1, PHKB, RAG1, TRIM13, DPT, LMO2, CPSF3, RCSD1, UHRF1, EVL, EGLN1, SQLE, MIER1, KDM1A, MGAT5, DOCK8, MAGI1, H3C8, MYO9B, RFESD, PRR5L, IFIT2, ESCO1, BRIP1, TTBK2, RCAN1, BBX, EP400, YTHDC2, HMGCS1, BTF3L4, MAPKBP1, FAM120A, RNF130, E2F8, TRMO, PIGN, FKBP5, L3MBTL4, PCDHGC3, USP13, ADGRA3, KIF13A, MAP3K20, SRI, IDE, ADPRM, H4C3, PCDHGA9, PRAG1, KDM2B, LRRC8B, FCER1G, H2AC15, SEPHS1, PAICS, FUT4, CCDC69, FBXO33, USP47, EIF3E, IDI1, ITGB3BP, SPN, WDR74, ING1, GIN1, CREB3L2, CFAP251, FDFT1, PLCG2, OR2B6, FGF9, COX16, SUPT4H1, ATP8A1, RBM34, ITGA4, SMG6, PHACTR1, INTS7, ATL2, VAV3, AKIRIN2, B4GALT1, PDE4B, TGIF1, PRICKLE2, CDC7, MAP3K14, EXOC5, KDM3B, LNPK, CCDC50, GPR137C, ZNF566, AUH, CCSER2, SLC2A12, THBS4, TP53BP2, LAPTM4A, BAHCC1, OGT, VPS37B, H4C1, SCFD1, CLN6, ZNFX1, RMDN1, YBX1, PCDHGB7, ARMC2, AFF4, IGF2BP2, GABPA, NCAPG, TBC1D4, YLPM1, CHSY1, MDFIC, PRDM15, SF3B1, USP3, SMYD3, PRDX1, DSCAML1, INPP4B, ATP8B4, UBN2, DTNBP1, NRROS, GPM6B, VEZT, SLAIN2, GOLIM4, NCK2, DCAF6, PLK4, RAB33B, SMC4, PROSER1, HSPD1, BANK1, CNOT2, ABI1, BTG1, NFIL3, PIK3AP1, SLC38A1, WBP4, TMBIM4, EYA4, FANK1, WDHD1, SPEN, CHCHD3, DIPK1A, GAB3, RHBDD3, CCDC186, PIK3CG, TLR10, WDR76, MDM2, SRSF11, ZNF608, ATXN10, EID1, PXK, LIAS, AGTPBP1, B2M, CHMP5, H1-2, CNTNAP2, ATXN7L1, PINX1, DDX5, CTSH, UTRN, LEF1, NAP1L4, FYN, ELOVL6, AKNAD1, TCF7L2, FNBP1, TSNAX, BIRC6, CAMK2D, PAN3, CCDC90B, SOX4, QKI, PTPRC, APIP, MTREX, ATP5PF, TSLIG3A, IL10RB, EFCAB13, FRY, RNF168, FAF1, CBLB, LPP, LAMP5, HECW2, AASDHPPT, ARHGAP21, NPAS2, DSE, CD2AP, ATM, LUC7L2, RWDD4, SCAF11, SOCS2, AP3S1, TBL1XR1, KCNA6, TRIB1, ATPSCKMT, ZMYND10, DUSP1, CAPZA1, BICD1, HMGB2, MINDY2, SGK3, UBE2D3, SMCHD1, C18orf63, MAP7D2, RESF1, SDCCAG8, DOCK7, HNRNPH3, TBC1D2B, NOP53, KBTBD3, IFNAR2, HEXB, R3HCC1L, PXT1, PBX3, SPATS2L, TMSB4X, PEX13, TPH2, BCL2, NR3C1, AFF3, SAMD4A, ZC3H12C, PCDHGB5, ATP2B4, DYM, ST8SIA4, H2BC15, ENTREP2, MAP3K5, MGME1, STAG1, FAM117A, STAG2, SLAIN1, HMGXB3, MND1, PBX1, KIAA1958, TTC39C, FRMD4A, ERBIN, STAU1, C5orf24, PPM1B, MCUB, PHIP, ZCCHC8, TFB2M, PTP4A1, SMAD1, ZNF706, SENP5, MYT1L, TAOK3, IRAG2, SPPL3, CEP70, CRYL1, UBE2H, ANO6, LEMD3, CD69, TRAPPC11, GBE1, CD38, BBIP1, MIDEAS, SRSF1, WWOX, TMX4, FAM78A, UCK2, UNK, TBC1D7, IGFLR1, CHD1L, NEURL1B, PTGR3, GPR150, UBALD2, PCDHGA10, BCL11A, APOLD1, TGFBR2, FGFR1OP2, MRPS30, RBM12B, MYC, TGFBR3, TMEM131, PTPRN2, TOP2B, ARHGEF7, RBM33, JADE1, RBBP8, TXNDC12, FHIP2A, ADAM17, MYO16, USP1, CCDC12, CELF2, RRM1, MRPL1, SHTN1, EBPL, POLR1F, PSMG1, ITM2B, PICALM, COP1, PNP, GALNT2, COL22A1, DCLRE1C, OXR1, FILIP1L, CCM2, PHC3, CCNA2, APBA1, PDS5A, HMGN1, RBM26, TMEM44, H3C2, LCLAT1, NCALD, TNPO1, CTSC, RERE, SETD1B, FEM1C, PPAN, PTK2, CDK14, TUBD1, CHST11, CAMK1D, CCNH, SBF2, RSRC1, WASF2, BST2, WWC3, ZKSCAN3, EWSR1, CPNE8, KIF11, BORCS5, STIM2, VPS13D, DNAJC27, FOXO3, SPART, BTBD7, TMEM41B, GSTO1, REV3L, HECTD1, NUP160, ARL5B, CAMLG, PPFIBP1, NUCKS1, DAAM1, EBF1, DR1, BUB1B, USP33, RASA3, FBXW7, KIAA0040, CRISPLD1, MAN1A2, PDE4DIP, CCT5, IGF2BP3, WDR91, RBMS1, CDKN2C, TIA1, BRCA2, MTMR12, PREPL, PCDHGB1, PIK3C3, H2BC5, CNOT6L, H3C11, BCAT1, PTPN1, RGMB, FOXP1, RASSF1, H3C7, NRP1, QSOX2, RMI1, JKAMP, AFF1, RNF220, NOL8, UBE2E3, PTEN, ETV5, CLASP1, C1QTNF4, SHC4, SESTD1, LMNB1, EPM2AIP1, ZC3H13, TBC1D1, ATOSA, PCDHGA4, NDUFC1, LIPC, MMAA, FAM107B, BCLAF1, ENDOD1, VPREB3, POLDIP3, RGL4, SLC1A4, CD109, KDM4C, PUDP, TMEM71, SPATA12, TAF3, SH3PXD2A, HIF1A, SLC12A2, SNX5, H4C13, JAML, GNB4, KCMF1, RNF152, H3C10, PCDHGA1, ETS1, NCKAP5, C3orf38, EIF2AK4, SPRY2, PER3, ARHGAP26, GCNT1, SLC7A11, TRIM25, ZNF70, ZBTB35, CLCN7, ZNF143, LCP1, TEX2, TCEA1, SAP30, ZNF266, DIPK2A, NMT2, NSMCE1, SPTBN1, TRIO, PIK3CA, ENOPH1, RFX8, BCL6, MEF2A, HAUS2, ERGIC1, SIRAL2, MGA, ST6GAL1, WDR33, TNR, H4C8, HOXA7, ST7L, SLC25A23, POLR1A, COQ8A, KRIT1, GGPS1, PCNX4, MDH1, ZMYND8, ETNK1, MBNL3, ARPP19, PLXNC1, KLF3, EXTL2, HK2, HNRNPDL, MTERF3, JMJD1C, STX7, REEP3, C21orf91, ZFAND5, HIPK1, ANKRD44, SPMIP7, NEMP2, MAST4, LPIN2, RPAIN, ADAMTS17, ADAMTS6, TWIST1, NSRP1, MAP2K5, MRPS27, TG, CREB1, PLCL2, IPMK, FNIP2, LAT2, MCOLN2, AUTS2, METAP1, DNAJB9, PPP6R1, ADCY9, PIK3R1, MTDH, CMTM2, M6PR, SLIT3, SENP6, SIAH2, NEK7, PHLPP1, NFKB1, H2BC9, CORO1C, STK24, SLC25A30, PROM1, LIPT1, EDC3, C1orf21, PRSS12, NLN, ZBTB10, ARNT, VMP1, SRSF2, MAP4K4, KREMEN1, TCF12, CLEC2B, NCOA7, STT3B, PAX5, TBC1D14, SNX13, ERC1, H4C12, EIF4ENIF1, CCDC18, PCDHGA12, SRGN, CGGBP1, ADGRF3, ACTN4, MPG, PSIP1, EIF4A2, WIPF1, AOPEP, RNASEH2B, LEPROTL1, FCHSD2, DNMT1, ZNF718, SERBP1, OSGEPL1, NOCT, STK39, H2BC11, HOXA6, SCML4, PARP8, ATP11B, CSE1L, ABCC1, MLC1, HOXA10, CASP8, DEPDC1, USP49, PCMTD1, ZBED3, ARF4, CDK1, MBNL1, TRA2B, ATXN1, CAT, KMT2C, PCDHGA5, DIAPH1, MARK1, TIGD6, CCDC81, NDUFS5, NHLRC3, DTD2, KANSL1L, METTL16, TMEM131L, GCH1, TPK1, ADAM19, PMAIP1, LRRC8C, SH3GLB1, SYPL1, KLHL15, USP15, ZNRF1, ANKFN1, FBN2, H4C9, UGCG, CHKA, COX18, QPRT, RB1, RNF19A, SLC23A2, PPP1CC, DIAPH2, NEGR1, PCDHGB3, MYO18A, MAD1L1, ARID1B, WDR1, ZFP36L1, ZHX2, SMAD9, MTO1, SREK1, RUNX2, AHCYL2, RICTOR, ATXN2, RBM39, GUCY1A1, MAN2A1, NSUN6, GPBP1, FBXO30, IRAK3, CUL1, H2AC16, PRICKLE1, VWA8, PDS5B, ADARB2, NLK, PPM1K, PKNOX1, SLC22A16, SLC44A1, ABHD15, CAPSL, HP1BP3, STK17B, BAZ1B, ACADM, MANBA, PRKAA1, RNF135, WNK1, RCOR1, ARID1A, NSMAF, ZFX, SLC35H1, PARP1, HHEX, FNDC3A, TASOR2, RSL24D1, JARID2, PLCB1, SORT1, ABCA4, CISD1, NIPAL2, CYFIP1, MAT2B, RPS6KB1, ADAM10, APBB2, KPNA1, GHR, PAG1, RCBTB2, H2BC12, RBPJ, TAF12, CNTRL, PTPRR, TRAF3IP2, PIAS2, KMT2A, MAP4K5, BLOC1S5, ATF7, KMT2E, PEX1, RGS2, CLCN3, LIMA1, THAP9, LRRC40, SMIM3, CMTM7, MAPK14, HIBCH, CD55, MCFD2, CTBP2, CPEB2, H1-4, FAM91A1, ETS2, NF1, WDFY4, RAI14, MYO10, HNRNPA3, CDK6, SLC35F2, RPL9, ZNF425, TTC13, CYRIA, LRRC57, KCTD20, MYBL1, UBR5, LIN54, EDEM1, HNRNPA1, MYCBP2, HIVEP3, MIS18BP1, TMED5, STAM2, ERCC5, CD53, RGS1, ATF1, STK3, ZNF367, SLC44A2, H2BC17, TTC7A, CHORDC1, SUN2, RPH3AL, PTAR1, FLT3, MZT1, ARL6IP5, TAB2, RSBN1, ZMYM5, MBNL2, FLI1, PTPRK, FASTKD1, NNT, ZBTB25, RO60, PCED1B, SYT1, ARV1, FBXW4, UBR4, CUL3, IRF2, NUAK2, USP53, TNKS, PCDHGA6, PPAN-P2RY11, MSI2, ACTG1, SRP72, PCDHGB6, ERO1A, NAA15, USP12, CAPG, ZNF22, WBP11, CRAMP1, GRB10, SRP54, RTKN2, CRADD, RAD51B, DECR1, RPL41, THAP5, PLAC8, WEE1, BLM, TSGA10, UGT3A2, DAD1, CSTF3, SMIM14, HSD17B12, IFTAP, KLF6, TMCC1, AMACR, H2AC20, RHOQ, CASD1, ZNF280D, CEPT1, TSPOAP1, SINHCAF, ACTR3, COA1, ZFHX3, AMOTL1, DOCK9, CRLF3, MTARC2, SNTB1, METTL15, KIF24, SRSF8, EVI2B, LNP1, FOXN3, ZNF107, ADD3, TRAPPC8, PPP2R5C, HMGB1, EED, RFC1, H2AC11, CENPV, MPZL1, SDCBP, AP4E1, SLC35D1, MPC2, COX20, NUDT4, PCSK6, TTC33, PPP3CC, FBXL5, PIAS1, NAA16, BACH2, VIPR2, MLLT11, NUDT3, SOCS4, CARD8, RHOBTB3, HMMR, QSER1, MAD2L1, PGRMC2, ANAPC10, CRIM1, SFMBT2, KLHL14, SKAP2, ZNF717, PLD1, DOCK11, PCDHGA11, TTC17, BCAS3, APPL1, TM9SF3, TLR1, POMP, TCL1A, KLRK1, CEP120, AMMECR1, SHOC2, CCDC117, RTN4, CENPP, INSR, LPXN, GPR63, DTL, LYPLA1, SKP2, H1-5, ARHGAP25, UBXN2A, PIWIL4, EPS15L1, HMGN3, TANK, ARK2N, IKZF2, DERA, ATAD2B, CBFB, VPS26A, H4C6, H4C5, TRABD, SLA, PCDHGA8, TPM4, ATP10D, PPP1R12A, G2E3, TIAM1, TK2, XRCC4, AFG2A, C12orf60, ADARB1, PODXL, BTD, PTPN14, TFIP11, LRBA, DBF4, FBXL4, DNM3, ORC6, UBXN7, VPS13C, TUT4, BAG2, KIAA0586, CYTH1, CLIC4, KLHL2, KSR1, KCNJ6, PELI2, H4C11, LRRC1, C9orf85, CARNMT1, IL7R, CC2D2B, SLC25A32, PPFIBP2, DDHD1, RAVER2, ZNF595, UBQLN2, PRKCA, HNRNPK, FANCC, CDKN1B, POU2AF1, AGRP, H2AC7, MAN1C1, RBM48, PRKCE, SPECC1, WDR7, H3C4, PPP4R3A, EZR, GUF1, ZCCHC2, ATP9A, H4C4, EZH2, TAGAP, VRK2, DENND1A, TMEM64, AKAP9, ADAT2, UBA2, GYPC, EEIG2, TUBA1B, TBC1D5, UNC79, SPIN1, GCSAM, ABCB4, LMBRD2, FAIM, IRF2BP2, TRIM37, SMYD2, NOX3, SWAP70, TXNDC16, GTPBP3, EBAG9, LRRC34, CDKL1, PIEZO2, DUSP22, JAK2, UCHL5, APCDD1, ZC3H4, CLEC14A, VPS29, CEP43, EIPR1, H2AC21, HLX, PDIA4, DENND3, TOX, SYK, UTS2B, VPREB1, ARHGAP5, DYRK1A, PPP1CB, MCU, TRAK1, BCL7A, CFAP61, HNRNPUL2, CIC, ZFP91, TMEM167A, KNTC1, KCNQ5, MTCL1, RFC2, RAPGEF1, OTUD4, GOLPH3, ICAM2, PEX3, EXOSC8, APBB1IP, INO80, KIF16B, GAB1, ABHD17B, VGLL4, TOB1, SNU13, USP38, MSL2, NAA50, PRDM10, CMSS1, LY86, MLLT10, DCUN1D5, TRIM22, PRKAG1, ITPKB, CFL2, DLEU7, TOMM70, IKZF1, KPNA3, LSM14A, ATG12, C1QTNF7, CCNJ, TIFA, DNAJB6, ITGB1BP1, SPATA13, PPARD, LDHB, CCN2, TEX14, GPD2, BCOR, EXOC2, RUNX1, ATP1B3, TNFSF4, USPL1, AEBP2, ARL3, LBR, ATRNL1, SLC20A1, HSPE1, RAD21, MAP1LC3B2, TSHZ1, CHD2, RASGEF1B, DNMT3L, XBP1, PRMT3, HSPA4, ASB3, U2AF1L4, DESI2, VPS35, SUPT20H, LNPEP, SGTB, SOS1, BRI3BP, WDPCP, MLH1, GABPB1, PPP2R5A, GLRX, NRF1, HDAC9, ELOVL5, FGD6, INO80D, PPA2, HNRNPU, CAMKMT, UBL3, BKGD, H1-3, H2AC12, CRMP1, MEX3C, PCNA, GAS7, ALG5, CTBS, ABCE1, NIPSNAP3A, CERK, TOPORS, HNRNPR, LDLR, H2AC6, PUS10, ZNF770, DDB2, DRC8, RHOT1, TMEM248, DICER1, PITPNC1, SCLT1, CMTM6, CACNA2D4, SETDB2, AKAP13, RANBP9, CISD2, EMC2, SPIN4, PRKCH, RGL1, RRM2, ATL1, GRIN2B, ZC3H10, PCDHGA3, CKAP2L, ARID5B, C4orf33, ZSCAN31, TBC1D8, CCNG1, OSR2, POGLUT3, GPR18, ARRDC3, AP5M1, KIF18A, SUCO, BAG1, TMCO1, SUPT3H, XYLT1, HADH, RYBP, H2AC4, SRSF3, PCDHGB2, TRAPPC9, TICRR, CYFIP2, FAM3C, ANKRD28, ASAP2, BLK, DENND4A, FBXO7, IL1B, SGMS1, FAM135A, MEF2C, SLC25A40, EHD4, H2AC8, FRMD4B, EP300, PRKAG2, PAPOLA, SMC2, CDHR3, NUP205, CAP1, CDC50A, ARHGAP12, MKLN1, CCND3, HMGA2, ARID4A, CPM, CXCR4, E2F7, GATAD1, ASPH, CARHSP1, GPCPD1, CAST, SCO1, WT1, H3C3, OSBPL1A, ARL5A, SLC30A7, ANGPT1, C11orf65, GNAI3, ACSL3, HOXA9, ZFP30, PDCD4, ZC3H12D, ERG, TMEM123, SNX30, NARS2, GLUL, MID1IP1, H4C2, NPRL3, SETD2, ST3GAL3, STAM, SLC7A6, TOR1AIP1, SH3KBP1, SKA2, PEX2, BPGM, H3C12, RAG2, SLC3A2, FDX1, SNX29, CYTIP, LMO4, CLEC2D, HIPK3, TMEM243, CKAP2, MED27, C2orf42, TTF1, C9orf40, MCL1, CTNNBL1, NIN, PSMA1, UBA3, CCNI, STK38, HIVEP2, SEL1L3, ATP6V1A, ELOC, MYB, PLGRKT, MORC3, GRB2, MSMO1, LAPTM5, HSPA8, H2BC21, H2AC13, PIKFYVE, ATP6V0D1, GLRX5, ARID2, BCR, AAK1, RASSF3, VCPIP1, FAM76B, RGMA, ZCCHC7, STK10, CASP3, FNBP4, GANC, ATP10A, FMNL2, TRPM1, POU2F1, AZI2, BORA, AHI1, SSBP3, TNFAIP8, CAPRIN1, NCBP2, GPR65, DCLK2, MAPK6, FOXK2, PIK3R6, CITED2, N4BP2, NDUFV2, DEPDC5, AKAP7, DUSP10, ARHGAP15, CEP57L1, GREM1, KRAS, TMEM87A, PAK2, CPSF6, ZBED5, SERINC5, LYRM4, GNAQ, PPP4R3B, DIS3L, NSMCE3, QRSL1, INTS13, ARHGEF3, MTR, CEBPG, PPP3R1, NFX1, ANKIB1, POLR3G, B3GALNT2, ARID4B, GTF2A1, L3HYPDH, AP1AR, RRAGA, MED13L, ATP2A2, KIAA1217, ADH5, CEP95, TBXAS1, UBAC2, ITPR2, CD58, E2F2, CLTC, H2AC14, PRDM2, REST, CEP57, TOP2A, TAPT1, AMPD3, ZEB2, MIA2, KLF12, LILRB4, TTC32, EVI2A, ANP32E, PPP1R21, H2BC14, C5orf34, EPM2A, REL, DGKD, DAGLB, TUT7, EFCAB7, MYO5C, PKIG, KIAA1614, LRRFIP2, DNAJC13, NRIP1, MGST2, CUX1, MDN1, SKIDA1, CHIC2, DNM1L, MAML3, NUMA1, SDHAF3, PCDHGB4, S1PR4, ARHGEF6, NIPBL, ABCD2, DIDO1, DMTF1, STRAP, RNF125, LRR1, ELF1, ZNF398, SH3BGRL, ARPC2, NUDCD2, UBE2J1, NR6A1, IFT80, PPHLN1, TARBP1, ZMIZ1, MPHOSPH8, MPRIP, NAA38, TFRC, STIL, CAB39L, UVRAG, DMWD, CDC42SE1, RPS27L, IQGAP2, DEPDC1B, RHOH, SORCS2, KCNMB2, NUDT4B, TDRD3, LRRFIP1, SMAP2, CDC42SE2, FAM120AOS, NT5C2, RPRD2, ABHD4, DRAM2, MRTFA, RSBN1L, ITFG1, RHEB, ARPP21, PRIMPOL, CDK12, GNG5, H2AC19, MEIS1, GNG7, IGF1R, SSH2, SORL1, CASP2, PI4K2B, VPS13B, PCDHGA2, GNAI1, ANKRD22, DCAF16, MACF1, FOXN2, ARHGEF12, ANO8, CBX5, PHTF1, UBASH3B, NPAT, PCDHGA7, LDLRAD4, CCPG1, ABRACL, PBLD, MATR3, RNFT1, ECHDC1, PALM2AKAP2, DERL1, CHD9, ARF6, TOMM20, H2AC18, GAK, MYL12B, SLTM, OFD1, RIMKLB, DHX29, CHAC2, SSBP2, CCNE2, CADPS, COMMD1, PDPN, FCMR, TRDMT1, TRAM2, TRAPPC2, CHD1, PPAT, B3GNT2, RELCH, RFK, SUSD6, DNAJC3, SLC25A13, HMHB1, PCNX1, H3C6, H2BC3, BLNK, DESI1, CNST, TTPA, ATF7IP, RASSF5, MOB3B, CTCF, NUP88, PKN2, PCNP, ST7, SCAF4, GAB2, LRCH1, RREB1, LGR6, VPS13A, ETV6, PRR11, PDHX, ESYT2, SRPK1, SIAH1, RASSF4, SMARCA2, CHD7, UHRF2, ZNF217, TAF1D, SAV1, KLLN, EFCAB5, TXNIP, PPM1D, NEDD1, HSDL2, IGLL1, EMSY, CNOT8, PTDSS1, YEATS2, HELLS, GDI2, EMB, SGSM3, CSRP2, BACH1, TASL, ARHGDIB, ADK, SETD5, PPFIA1, RAD9B, CAND1, RFX7, FBXO5, CERS6, H2AC17, DEGS1, STX6, RNF11, TMPO, GPR107, CTPS1, PILRB, XKR4, TUBGCP3, KDM6A, UXS1, TWF1, CD96, QTMAN, NFKBIZ, RAB9A, ANXA4, LYN, MAML2, COMMD3, RAP1GDS1, TNFSF13B, SLC11A2, GOLGA1, ANXA2R, RAPGEF6, NUCB2, LPAR5, LIMS1, L3MBTL3, HOMER1, BMP2K, FPGS, EML1, TXN2, CDCA7, GMNN, STAT5B, GALNT7, HAUS4, ZNF365, TBC1D15, TRIM24, LRIG1, DARS1, SESN1, PELI1, HPS4, CD44, DEK, FBXO11, BID, SMARCC1, TBC1D31, MAP3K7CL, MAPKAP1, PTGER4, TPM3, CD9, BCAS4, MOB4, TEC, PSMC2, SLFN11, RNF175, H2BC13, FAM53B, UFL1, WBP1L, ERLEC1, RB1CC1, CCDC149, MAT2A, FADS2, RAP2B, YBX3, RCC1, LPAR6, MBLAC2, MAPK1
Column: mmc1.xls-AF4_prom_RS411-AF4_body_RS411
Caption: (Figures 1B–1D). We identified 603 gene targets that met all three criteria (Figure 1D; **Table S1**)  Table S1. MLL-AF4 ChIP-Seq Target Genes in RS4;11 and SEM Cells, Related to Figure 1

Genes (105): RHOBTB3, STIM2, DNAJB9, SLTM, FGF9, PGRMC2, NAP1L4, SMAP2, DECR1, ATXN7L1, VAV3, VCPIP1, SQLE, CCNE2, TOMM70, MLH1, SPATS2L, SLC22A16, CDC42SE1, LUC7L2, MLLT11, SCML4, IGF2BP2, ENDOD1, PSMG1, PTDSS1, CENPP, ST8SIA4, RNF125, DDB2, CLEC14A, THAP5, SRI, RAD21, WDR33, TFRC, CISD1, MTERF3, CASP8, RASSF1, MGST2, CCN2, UBE2H, NSMCE3, FDFT1, PDPN, NRP1, VWA8, KIAA1958, ATXN1, NEGR1, PAPOLA, IPMK, RAG1, SPTBN1, FCHSD2, ARHGEF7, RPAIN, LAPTM4A, NOL8, CDC42SE2, JKAMP, N4BP2, SMAD9, PLCB1, ARID4A, PDS5A, LNP1, BCLAF1, UBN2, PARP8, KRAS, MAML3, UVRAG, BBX, PDIA4, GAB2, E2F8, DHX29, PSMC2, PPP4R3B, PPM1B, CEPT1, RASSF5, TBC1D31, NUP88, FNBP4, SLAIN2, ATP6V0D1, TMEM123, CCPG1, GPR150, MAPK6, TIFA, DRAM2, CASD1, MTREX, NRIP1, PNP, TNFSF4, UCK2, EPM2AIP1, L3HYPDH, TMEM243, RAP2B
Column: mmc1.xls-RS411_SEM_common_AF4_MLLN_K79Me-RS411_only_n_112
Caption: (Figures 1B–1D). We identified 603 gene targets that met all three criteria (Figure 1D; **Table S1**)  Table S1. MLL-AF4 ChIP-Seq Target Genes in RS4;11 and SEM Cells, Related to Figure 1

Genes (457): TMEM64, FUT4, BCAS4, ELOVL5, PTPRR, WBP4, GOLPH3, CTBP2, CDK14, CAMK2D, RO60, NAA16, CDKN2C, MAN2A1, PIK3CA, FBXO11, LEF1, PELI2, PPP3R1, LRIG1, USP38, LRR1, GREM1, ATL2, DEPDC1B, BTG1, AASDHPPT, ERBIN, MND1, ATP8A1, RBM12B, NUDT3, ZC3HAV1, TBC1D5, CHIC2, USP47, KCTD20, CASP3, PCMTD1, IRF2, ESYT2, HOXA10, SETD5, KBTBD3, MYC, DNM1L, KLLN, HSPE1, NDUFC1, GNG5, SPEN, SERBP1, PITPNC1, UBXN7, ADK, RASSF3, HADH, MTDH, SUPT3H, BCL7A, FAIM, IGF2BP3, FOXP1, NOCT, ABHD15, SAP30, PPP1CB, HNRNPK, LMBRD2, HNRNPU, PPP2R5A, MBLAC2, ESCO1, BCAT1, IRF2BP2, ANXA2R, FBXL4, CNST, YBX3, CTSC, SLFN11, GNB4, DDHD1, ZC3H12C, CITED2, RBBP8, ETV6, KDM1A, MAP3K20, PAICS, ABHD17B, ARID4B, SENP6, FAF1, GIN1, CREB3L2, TCF12, CGGBP1, HIF1A, ANP32E, GPBP1, ARPP21, SLC38A1, PRKCE, FBXW4, C3orf38, RNF168, TNFAIP8, TRIM25, ARID2, ERG, TICRR, DEPDC1, DR1, MCL1, CHAC2, AFF4, MIA2, PSMA1, ZCCHC7, AP3S1, BAG2, APOLD1, SLC12A2, DIS3L, USP1, KDM6A, KPNA3, AFF1, LYPLA1, SMCHD1, SYT1, IFT80, CAPZA1, ZFP91, CARNMT1, PDS5B, ATP5PF, HMGN3, TOP2B, ABCE1, ZBTB10, LRRC8C, POLR3G, TFB2M, LMNB1, MPC2, FRY, MOB4, TGFBR2, ASB3, WEE1, CDK6, MAT2B, ZNRF1, STAG2, TUBA1B, USP13, PCNX4, MCFD2, UCHL5, HOXA9, CELF2, RB1CC1, DBF4, ZBED5, LDLRAD4, MAD2L1, LMO4, ARPP19, AMOTL1, AKIRIN2, MTO1, WIPF1, PPP1R12A, PHC3, ETNK1, MBNL3, TRIM24, PROM1, ABRACL, HHEX, PRKAA1, SCAF11, CCND3, AKAP9, GLRX5, ADAM10, PPP2R5C, BMP2K, SLC1A4, TMPO, PALM2AKAP2, SERINC5, LPXN, RMI1, FAM78A, MED13L, TSHZ1, RCSD1, STT3B, GPCPD1, RELCH, PMAIP1, PICALM, EDEM1, SMC2, HMGB2, BICD1, DAD1, LAMP5, BCL6, REST, PBX3, GGPS1, EMB, JMJD1C, ECHDC1, QSER1, MYCBP2, NAA15, FLT3, CPEB2, FNDC3A, CAND1, PPAT, PRDX1, NIPBL, USP33, PRIMPOL, PROSER1, UHRF2, DCAF6, VEZT, SIAH2, VPS13A, PLD1, TCEA1, DYRK1A, CCNJ, UBE2J1, BCL11A, HIVEP2, MID1IP1, ZFHX3, DMTF1, STK38, ELF1, ZNF398, NCAPG, CHORDC1, APPL1, KCMF1, RNF220, LRRFIP2, CLASP1, ZBTB35, MRPS30, BLK, TTC7A, AEBP2, MSL2, HSPD1, SOS1, DICER1, ZNF143, ZHX2, HMGB1, VGLL4, EIF3E, ERLEC1, SLC25A40, TTC39C, BAHCC1, SPIN1, CTCF, HOXA7, CYFIP1, ATRNL1, SKP2, PRSS12, TOPORS, GALNT2, TNPO1, MKLN1, PDE4DIP, RRAGA, LPAR6, SYK, HNRNPR, PTEN, TIA1, HECTD1, FMNL2, NNT, PELI1, RESF1, TMEM41B, PIGN, ZEB2, SRP54, TRAPPC8, KCNQ5, C21orf91, ANKIB1, LEPROTL1, TBC1D14, ITM2B, RAB33B, PPP3CC, PAK2, VPS13B, ZFX, MINDY2, PCDHGC3, NHLRC3, PRMT3, PPP4R3A, PAX5, DUSP22, KLRK1, GABPB1, UBASH3B, SOX4, LNPEP, RUNX1, STK17B, KMT2E, CDC50A, PTGER4, LYN, DNAJB6, ARID5B, RHOH, SESTD1, CXCR4, SYPL1, LIN54, FAM120AOS, SDHAF3, XBP1, IKZF2, ATP11B, FRMD4B, ANAPC10, GUCY1A1, LSM14A, SSBP2, MBNL1, TRA2B, PLCL2, MEF2C, ASPH, RBM26, FKBP5, TM9SF3, SCLT1, APBB1IP, ARL6IP5, TTPA, TTBK2, GNAQ, TRAF3IP2, FLI1, GOLIM4, ATG12, MIS18BP1, RBM48, PDHX, FGD6, NEK7, TWF1, EZH2, CHST11, FBXO33, MIDEAS, NAA38, RSBN1, DGKD, PHIP, CPSF6, FBXO5, RANBP9, POLR1F, EXOSC8, FEM1C, IKZF1, ARHGEF6, CYTIP, WDR76, ADAM17, ST7L, CDKN1B, ITGA4, TWIST1, PCNP, MAPK14, DUSP1, ATP2A2, REV3L, FAM120A, GABPA, HLX, SLAIN1, MEIS1, RNF19A, HP1BP3, ARID1B, AAK1, DCAF16, MEX3C, RAPGEF6, CNOT6L, PPA2, PXT1, PAN3, BCL2, ERO1A, SRSF8, SPRY2, KRIT1, FBXL5, PRDM2, CUL1, SMC4, GDI2, C9orf85, ALG5, MYB, RSBN1L, ATP1B3, MEF2A, ARL5B, NIN, WNK1, OTUD4, RUNX2, RNASEH2B, NR3C1, GALNT7, PEX1, EBF1, HIPK3, TAPT1, ZCCHC8, RCBTB2, KIF11, ETS2, MPZL1, REEP3, C4orf33, APIP, MAN1A2, NSMAF, C9orf40, TARBP1, EBAG9
Column: mmc1.xls-RS411_SEM_common_AF4_MLLN_K79Me-RS411_SEM_common_n_491
Caption: (Figures 1B–1D). We identified 603 gene targets that met all three criteria (Figure 1D; **Table S1**)  Table S1. MLL-AF4 ChIP-Seq Target Genes in RS4;11 and SEM Cells, Related to Figure 1

Paper: PMC3607232 (part 3 of 8)
